Paper: PMC3151008
Gene lists read by software from the paper's tables and supplementary files (Rummagene). Names were converted to human gene symbols, whatever the organism studied; row order is not kept.

Column: v1.xml-Table_3-Gene
Genes (23): SVIL ADAMTS2 STMN4 CUBN THSD4 KLHL31 FBXL7 MIPOL1 GMDS GALNT17 PEAR1 PIP5K1B SETBP1 TAOK1 CYP2C19 RGS18 MTCL1 PIK3CG CTCFL P2RY12 JMJD1C NUP210 IRAG1

Column: v1.xml-Table_4-Gene
Genes (34): TMCC2 ADRA2A DNM3 NEURL1 NRG3 PTPN11 UGT1A10 HSD17B6 MYO5B SHH FCER1G ATXN2 AK3 KCNQ1 PRNP SGCZ COMMD7 GP6 ST3GAL4 EHD3 CFAP251 CD226 ARHGEF3 THPO SIRPA RAPGEF2 BAK1 LPAR1 BET1L PTPRD TRIM27 TPM1 JAK2 RAP1B
